Paper: PMC9159500
Gene lists read by software from the paper's tables and supplementary files (Rummagene). Names were converted to human gene symbols, whatever the organism studied; row order is not kept.

Column: Table_2.xlsx-Sheet1-Table_S2_The_expression_of_36_necroptosis-related_genes; Table_1.xlsx-Sheet1-Table_S1_The_name_of_36_Necroptosis-related_genes
Caption: NRGs were analyzed between STSs and normal tissues from two databases (TCGA-SARC and GTEx, **Table S2**)  Click here for additional data file
Genes (36): AIFM1, BCL2, BIRC2, CASP6, CASP8, CFLAR, CHMP4B, CYLD, DNM1L, FADD, FAS, FASLG, HMGB1, HSP90AA1, IPMK, ITPK1, MAP3K7, MLKL, PARP1, PELI1, PGLYRP1, RIPK1, RIPK3, SPATA2, SQSTM1, TNF, TNFAIP3, TNFRSF10A, TNFRSF10B, TNFRSF1A, TNFSF10, TP53, TRAF2, TRPM7, XIAP, ZBP1

Column: Table_5.xlsx-Sheet1-Table_S5_Differential_gene_expression
Caption: there were a total of 565 DEGs in C1 versus C2 (Figure 5A and **Table S5**)  Click here for additional data file
Genes (402): ACP5, ADAM28, ADAMDEC1, ADAMTS19, ADAP2, ADH1B, AIF1, ALOX15, ALOX5, AMPD1, ANKRD22, AOAH, APOBEC3H, APOC1, ARFGEF3, ARHGAP30, ARL11, BARX1, BATF, BCAN, BIN2, BIRC3, BTK, C16orf54, C1QA, C1QB, C1QC, C1QL4, C1orf162, CACNA1G, CACNG7, CADM3, CALHM6, CARD11, CCKAR, CCKBR, CCL13, CCL17, CCL18, CCL19, CCL23, CCL3, CCL4, CCL4L2, CCL5, CCL8, CCN5, CCR2, CCR5, CCR7, CD14, CD163, CD177, CD180, CD19, CD2, CD209, CD247, CD27, CD300A, CD300C, CD300LF, CD33, CD37, CD38, CD3D, CD3E, CD3G, CD4, CD48, CD5, CD52, CD53, CD6, CD72, CD74, CD79A, CD8A, CD8B, CD96, CEACAM21, CEACAM4, CETP, CFP, CHD5, CHODL, CHRDL2, CHRM2, CHRNA3, CLEC10A, CLEC12A, CLEC3B, CLEC4E, CLEC4G, CMA1, COL11A2, COL25A1, COL2A1, CORO1A, CPA3, CR1, CR2, CRABP1, CSF1R, CSF2RB, CSF3R, CST7, CTSG, CTSS, CTSV, CTSW, CX3CR1, CXCL10, CXCL11, CXCL13, CXCL9, CXCR3, CXCR6, CXXC4, CYBB, CYP24A1, CYP26A1, CYP4B1, CYTH4, DAPP1, DCX, DEFB1, DENND1C, DHH, DHRS9, DKK1, DLX2, DOK2, DPYSL5, DUSP9, EBI3, EFNA2, ELAVL3, EMILIN3, EOMES, EVI2B, F13A1, FASLG, FBN3, FCER1G, FCER2, FCGR1A, FCGR3A, FCN1, FCRL6, FDCSP, FERMT3, FGD2, FGD3, FOLR2, FOXL2, FOXL2NB, FPR1, FYB1, GAL3ST3, GAPT, GAS2, GBP5, GHRL, GJA3, GLI1, GMFG, GNA15, GPR171, GPR20, GPR65, GPR84, GRIA2, GSG1L, GZMA, GZMB, GZMH, GZMK, GZMM, HAMP, HAS1, HAVCR2, HCK, HCST, HDC, HK3, HLA-DMA, HLA-DMB, HLA-DOA, HLA-DOB, HLA-DPA1, HLA-DPB1, HLA-DQA1, HLA-DQA2, HLA-DQB1, HLA-DQB2, HLA-DRA, HLA-DRB1, HLA-DRB5, HOXB13, HOXC12, HPCAL4, HPGDS, HS6ST3, HSH2D, ICAM3, ICOS, IDO1, IGLL5, IGSF1, IGSF6, IKZF1, IKZF3, IL10RA, IL12RB1, IL18, IL2RA, IL2RG, IL33R, IL7R, INHA, IRF8, IRS4, ITGAL, ITGB2, ITGB7, ITK, JAML, JCHAIN, KCNIP1, KCNJ4, KLHDC7B, KLK4, KLRB1, KRT34, LAIR1, LAPTM5, LCK, LCP2, LGALS2, LGALS9, LILRB1, LILRB4, LILRB5, LMOD3, LOC102724971, LRRC25, LST1, LTA, LTB, LTF, LY86, LYVE1, LYZ, MAP4K1, MARCO, MEX3A, MMP9, MOG, MPEG1, MPZ, MRC1, MS4A1, MS4A4A, MS4A6A, MTTP, MYL11, MYL2, MYO1F, MYO1G, MYOC, MZB1, NCF1, NCF4, NCR3, NELL1, NKG7, NNAT, NPY, NR1H4, NXPH2, OGDHL, OR2I1, OSTN, P2RY10, P2RY12, P2RY13, PCDH10, PDCD1, PDE6G, PEG3, PIANP, PLA2G2D, POU2AF1, PRF1, PRG4, PRL, PROM1, PRPH, PRSS35, PSTPIP1, PTAFR, PTCH1, PTPN6, PTPN7, PTPRC, PTX3, PWWP3B, PYHIN1, RAC2, RASAL3, RASL11B, RBFOX3, RBM47, RET, RETN, RHCG, RHOH, RIMS2, RNASE1, RNASE2, RNASE6, S100A8, S100A9, S100B, S1PR4, SAA1, SAA2, SASH3, SCIMP, SCUBE3, SCX, SELL, SELPLG, SERPINA1, SERTM2, SH2D1A, SIGLEC1, SIGLEC10, SIGLEC14, SIGLEC7, SIGLEC9, SIRPB2, SIRPG, SIT1, SKAP1, SLA, SLA2, SLAMF1, SLAMF6, SLAMF7, SLAMF8, SLC1A7, SLC26A7, SMTNL1, SNX20, SOSTDC1, SP140, SPI1, SPN, SPOCK3, STAC3, SUCNR1, SYK, SYTL5, TBC1D10C, TBX21, TBX4, TBXAS1, TESPA1, TIGIT, TIMD4, TIPE2, TLR8, TMC8, TMEM150B, TMT1B, TNFRSF17, TNFSF13B, TNNC2, TNNI2, TPSAB1, TPSB2, TRAF3IP3, TYMP, TYROBP, UBASH3A, UBD, UNC5D, VAMP8, VAV1, VNN1, VNN2, VSIG4, WAS, XCL1, XCL2, XIRP1, ZAP70, ZCCHC12, ZIC2, ZNF683
